Gene lists read by software from the paper's tables and supplementary files (Rummagene). Names were converted to human gene symbols, whatever the organism studied; row order is not kept.

Genes (11): CTNNA1, KRT5, PKM, LMNA, PRDX5, MSN, EPS8L2, CAPG, LTA4H, FLNB, CMPK1
Column: mmc4.xlsx-STable3-gene

Paper: PMC10863317
